Paper: PMC6335329
Gene lists read by software from the paper's tables and supplementary files (Rummagene). Names were converted to human gene symbols, whatever the organism studied; row order is not kept.

Column: fnins-12-01001.nxml--Gene1
Caption: extracted the gene pairs that changed across no less than three intervals. We extracted 1,89**3**  Nine gene pairs were shared between RA and PDTSHZ3GRB2PLEKHF2LCA5PVR
Genes (6): ARHGAP17, CDK20, CRY1, ETV1, GATA3, GRB2

Column: fnins-12-01001.nxml--Gene2
Caption: extracted the gene pairs that changed across no less than three intervals. We extracted 1,89**3**  Nine gene pairs were shared between RA and PDTSHZ3GRB2PLEKHF2LCA5PVR
Genes (5): GRB2, LCA5, PLEKHF2, PVR, TSHZ3

Column: Table_3.XLSX-Sheet1-gene1
Caption: gene pairs from PD. We found there were 337 gene pairs (in Supplementary File **S3**)  337 gene pairs shared between RA and PD  Click here for additional data file
Genes (127): ADAMTS5, ANAPC16, AP1S3, APOC4, ARHGAP17, ARHGAP31, ARID5B, ASCC1, ATP1A1, ATP6V1H, ATXN1, BCAS4, BCL11A, BCL7A, BLK, BLNK, BUB1B, C6orf136, CACNG8, CAMK2D, CCDC167, CCDC50, CCNG2, CD19, CD53, CD72, CD74, CD79A, CD79B, CD86, CDK20, CENPM, CHDH, CLEC17A, CLEC7A, CLN6, CRY1, CSK, CXCL12, CYB561A3, CYTH1, DBNL, DDX17, DDX54, DSEL, DTX1, DYDC2, EBF2, EDEM1, EN1, EN2, ENTPD4, EPN1, ETV1, EZR, FGD6, FGL2, FMNL3, FOXB1, FOXB2, GAB1, GATA3, GCM2, GGA3, GPAT4, GRB2, HNRNPC, HPCAL1, HVCN1, IFNGR1, ILRUN, IRF2, IRF4, IRF8, JAK1, KIF3B, LCA5, LFNG, LILRA2, LILRB4, LOC728743, MAP3K1, MAP4K4, MED26, MPEG1, MTERF4, NAPG, NFKBIE, NIN, NR3C1, NRM, OAS1, ONECUT2, PALM2AKAP2, PECAM1, PHTF2, PKDCC, PLEKHF2, PLEKHG7, PLIN3, PPP1R18, PPTC7, PVR, QRSL1, RAB30, RASSF3, RPL23A, RUBCN, SALL1, SATB2, SCAMP2, SEC14L1, SEMA7A, SP5, SPEF2, ST3GAL2, ST6GAL1, ST6GALNAC4, STIM2, STX7, TAL2, TMEM131L, TNFRSF13C, TNFRSF1B, TRAF5, TSHZ3, VXN

Column: Table_3.XLSX-Sheet1-gene2
Caption: gene pairs from PD. We found there were 337 gene pairs (in Supplementary File **S3**)  337 gene pairs shared between RA and PD  Click here for additional data file
Genes (120): CAVIN2, CDK20, CLEC1A, CLRN1, CRY1, DDX54, DNMBP, EDDM3A, EMP1, EN2, GATA3, GPR160, GRB2, HERPUD1, HIVEP1, HMGN3, HNRNPC, HOXC11, HOXC13, HOXD12, HTR1A, HVCN1, IFNGR1, IGF1, IL21R, IL27RA, INA, IRF8, ITPKB, JAK1, JPT1, KCNJ3, KIF3B, LCA5, LFNG, LILRA2, LILRB4, LMBRD1, LOC728743, LPAR5, MAP3K1, MAP4K4, MCM3, MED26, MEF2D, MKX, MTSS1, MYL4, NCKAP1, NFKBIE, NIN, NKX2-2, NKX2-6, NRM, OAS1, OR6Y1, ORAI2, PALM2AKAP2, PAX7, PEA15, PLA2G10, PLA2G7, PLEKHF2, PLIN3, POLM, PPTC7, PTPN6, PVR, RAB30, RBM18, RFC1, RGS13, RHEB, RHOQ, RPL23A, RUBCN, SALL1, SATB2, SCAMP2, SIM2, SIX2, SLC12A6, SLC60A1, SLC7A10, SOX21, SP5, SPEF2, ST3GAL2, ST6GAL1, STC2, STRBP, STX7, SUSD6, TAL2, TAS2R38, TBC1D7, TICAM2, TLX3, TMED7-TICAM2, TMEM129, TMEM131L, TNFAIP8, TNFRSF10A, TNFRSF13C, TNFRSF8, TOM1L2, TRAF5, TSHZ3, TSPAN33, UBE2G1, UBE2N, UBE2Z, UNCX, UTS2B, VPS33A, VSX1, ZC3H7A, ZDBF2, ZIC2, ZNF608

Column: Table_1.XLSX-Sheet1-gene1
Caption: of the co-methylation relationship from controls to cases. These are shown in Supplementary File **S1**  1,893 gene pairs crossing no less than three intervals with large changes of the co-methylation relationship from RA controls to cases  Click here for additional data file
Genes (613): AADAT, ABCC3, ABCF3, ABI1, ABITRAM, ABRAXAS1, ACADL, ACSS3, ACTA1, ADAM19, ADAM22, ADAM7, ADAMTS12, ADAMTS5, ADD2, ADO, ADRA2A, AHCY, AIMP2, AKIRIN2, AKR1C8, AKR1D1, AKTIP, ALDH1A2, ALKBH1, ALKBH5, AMFR, AMZ2, ANAPC16, ANGPT4, ANK2, ANKRD55, ANO4, ANO6, AP1S3, APCDD1L, APOBEC4, APOC4, APOD, ARF3, ARHGAP17, ARHGAP31, ARID5B, ARL16, ARL6IP1, ARMC2, ARPP21, ARSG, ASB4, ASB5, ASCC1, ATP13A1, ATP1A1, ATP1B2, ATP5MF, ATP6V1H, ATXN1, B9D1, BAAT, BACH2, BARHL2, BATF3, BCAR3, BCAS4, BCL11A, BCL7A, BDH2, BEND4, BHLHE41, BLK, BLNK, BMP2, BMPR1B, BNIP1, BNIP5, BOD1L1, BRD7, BUB1, BUB1B, C11orf24, C1orf105, C1orf185, C21orf58, C22orf39, C2CD5, C2orf66, C4orf51, C6orf136, C7orf25, C8orf34, C8orf48, CACNG8, CALY, CAMK2D, CAMSAP2, CAPS2, CARD18, CARMIL1, CARS2, CAVIN2, CBLN2, CCDC126, CCDC167, CCDC184, CCDC190, CCDC34, CCDC50, CCDC89, CCDC91, CCL14, CCL2, CCNG2, CD19, CD200R1, CD300LD, CD53, CD72, CD74, CD79A, CD79B, CD82, CD84, CD86, CD96, CDH7, CDHR4, CDK2, CDK20, CDKL2, CEACAM19, CENPM, CFAP210, CFAP299, CHDH, CHN2, CHPT1, CIAPIN1, CIDEA, CISD3, CLCA4, CLEC17A, CLEC1A, CLEC7A, CLIC4, CLN6, CLRN1, CLSPN, CLVS1, CNBD1, CNR1, CNTN5, COG8, COL12A1, COL22A1, COL25A1, COL9A2, COPS7B, CORO1C, CPA3, CPA5, CPED1, CPS1, CRELD1, CRY1, CRYBA2, CSK, CTNS, CTSV, CWH43, CXCL12, CXCL13, CXCL16, CXXC4, CYB561A3, CYB5A, CYP24A1, CYP4B1, CYTH1, DACT2, DBNL, DBX2, DCD, DDI2, DDX17, DDX20, DDX54, DEFB129, DEFB135, DEK, DEPDC4, DERL3, DHFR, DHX15, DKK2, DLG5, DNA2, DNAH6, DNAJB7, DNAJC14, DNAJC9, DPP3, DSEL, DTX1, DUSP16, DYDC2, DYNC2I2, DZIP1L, E2F5, EBF2, ECT2L, EDDM3A, EDEM1, EIF3F, ELF2, ELK4, ELOVL5, ELP1, ELP5, EMP1, EN1, EN2, ENTPD4, EPB41L3, EPGN, EPHA6, EPHA7, EPHB1, EPHX2, EPN1, EPS15L1, ETV1, EZR, FABP2, FABP9, FADS1, FAHD2B, FAM117B, FAM13B, FAM204A, FAP, FAT4, FAU, FBXO10, FCAMR, FERMT2, FGB, FGD6, FGF5, FGL2, FLRT2, FLT3, FMNL3, FNDC11, FOXB1, FOXB2, FRAS1, FSTL4, FSTL5, FUT9, FXYD3, FYTTD1, FZD10, GAB1, GABRA4, GATA3, GCM2, GGA3, GGT6, GHR, GJB7, GKN1, GKN2, GLYAT, GMPR, GNA14, GNL3, GPAT4, GPR15, GPR176, GPRC5B, GRB2, GRM1, GSTM4, GTPBP4, GUCY1B1, H3-5, H3C12, HACE1, HAND1, HAPLN2, HELT, HERPUD1, HIF1A, HIP1, HLA-DOB, HMGN3, HNRNPC, HOMER1, HOOK1, HORMAD1, HOXA7, HPCAL1, HS3ST2, HSD11B1, HSD17B4, HSPB3, HVCN1, HYAL4, IFNGR1, IFT57, IGF1, IKBIP, IKBKB, IL12RB2, IL15, IL21, IL21R, IL4I1, ILRUN, INKA1, IPO4, IRF2, IRF4, IRF8, IRGQ, IRX4, ISG20, ITGA1, ITLN2, ITPKB, JAK1, JTB, KALRN, KATNAL1, KCNC4, KCNJ3, KCNK13, KCNK9, KCNMA1, KDM6B, KIAA0319L, KIF3B, KIF6, KISS1, KITLG, KLC1, KLHDC8A, KLHDC9, KRT2, KRT34, KRT73, KRTAP1-5, KRTAP4-2, KRTAP4-5, LARP4, LARP6, LCA5, LDLRAP1, LFNG, LILRA2, LILRB4, LIX1L, LMBR1, LMBRD1, LMNB1, LMX1A, LOC728743, LPAR5, LPCAT1, LRAT, LRFN5, LSM6, LYRM2, LYSMD2, MACC1, MACROD2, MAGOHB, MAL, MAP3K1, MAP4K4, MAP4K5, MAPKAPK5, MBD1, MCM3, MCMBP, MCRIP2, MDC1, MDFIC, ME1, MED26, MFHAS1, MFSD8, MIA, MIDEAS, MKNK2, MMP16, MN1, MNMIP1, MORN4, MPC1, MPEG1, MPV17L, MRPL44, MSANTD4, MSH3, MTERF4, MTHFD1, MTHFD2, MTSS1, MYBL1, MYBPHL, MYCL, MZT2A, MZT2B, NANOS3, NAPG, NAV2, NCAM2, NCKAP1, NCR3, NDUFB8, NEUROG3, NFKBIE, NIN, NIPSNAP2, NKX2-2, NKX2-6, NOCT, NOTCH4, NPY5R, NR3C1, NRCAM, NREP, NRM, NRXN2, NUP62, OAS1, OC90, ODAPH, ODR4, ONECUT2, OR14A16, OR2AK2, OR51B5, OR51S1, OR52B2, OR52W1, OR56A4, OR6N1, OR6Y1, OR7C1, OR8D2, ORAI1, ORAI2, OSBPL3, OTOP2, PABPC4, PALB2, PALM2AKAP2, PAQR8, PARP1, PARP6, PARPBP, PCDH11X, PCDH17, PCDH7, PCLO, PDCD6IP, PDE3A, PDE6D, PDE8A, PEA15, PECAM1, PEX26, PEX3, PEX5L, PHACTR3, PHTF2, PI15, PI4K2B, PIEZO2, PIGC, PKDCC, PLA2G4A, PLA2G7, PLA2R1, PLCG2, PLCZ1, PLEKHF2, PLEKHG7, PLGLB2, PLIN3, PLPPR4, PMP22, PNPLA7, POGK, POLM, POLR3G, POLRMT, POMT2, PPFIA2, PPM1H, PPME1, PPP1R18, PPP1R1A, PPP6R1, PPTC7, PRC1, PTPN6, PTPRM, PUS3, PVR, PYHIN1, QRFPR, QRSL1, RAB24, RAB30, RARS2, RASSF3, RBM47, RFC1, RFC2, RGS6, RHBDD3, RHOBTB2, ROBO2, RPL23A, RSPO2, RTN4IP1, RUBCN, SALL1, SAMD3, SATB2, SCAMP2, SCD5, SCGB3A2, SCRN2, SDCBP2, SEC14L1, SEMA7A, SFT2D3, SGTB, SHOC2, SHTN1, SIDT2, SIGLEC6, SIRPG, SKI, SLC12A1, SLC18A1, SLC1A2, SLC25A51, SLC35E1, SLC6A2, SMC3, SNX8, SP5, SPATS1, SPEF2, SRARP, SRSF6, SSH2, ST13, ST3GAL2, ST6GAL1, ST6GALNAC3, ST6GALNAC4, ST7L, STEAP2, STIM2, STRN3, STRN4, STX7, SUSD6, SV2A, TAF10, TAL2, TBCA, TBXAS1, TDRD3, TENM4, TFDP3, THAP5, TIFAB, TMEM129, TMEM131L, TMEM14A, TMEM154, TMEM196, TMEM71, TMTC2, TNFAIP8, TNFRSF13C, TNFRSF1B, TOR1AIP1, TPD52, TRAF5, TRIM5, TRIQK, TRPC1, TSHZ3, UBALD2, UBAP1, UBE2D3, VAV3, VPS26B, VPS35L, VXN, XTBD1, YBX3, ZEB1, ZFYVE16, ZNF33B

Column: Table_1.XLSX-Sheet1-gene2
Genes (512): ALKBH5, AP1S3, AVPR1A, BCAS4, BOD1L1, C4orf51, CARMIL1, CAVIN2, CCDC190, CCDC32, CCNG2, CD53, CD79B, CDK20, CEACAM19, CFAP100, CLEC17A, CLEC1A, CLIC4, CLIC5, CLN6, CLRN1, CNBD1, CNTN5, COP1, CPS1, CRY1, CRYBA2, CTNNA1, CWH43, CXCL12, CYP24A1, DDX54, DEFB129, DEK, DNAJB8, DNMBP, DUSP12, EDDM3A, EDIL3, ELL3, EMP1, EN1, EN2, EPB41L3, EPHA7, EPN1, ETV1, EWSR1, EZR, FAM47E, FAT4, FCRL3, FGD2, FGF5, FGL2, FHIP1A, FIG4, FLRT2, FMNL3, FOXB2, FOXC2, FSTL5, FUT8, FUT9, FYTTD1, GAB1, GALNT13, GAPDH, GAST, GATA3, GDF6, GGA2, GHR, GKN1, GNB3, GNE, GPR160, GRB2, GRIK2, GSC, GSG1, GUCY1B1, H3-5, HBS1L, HBZ, HDDC2, HERPUD1, HIVEP1, HMGN3, HNRNPC, HOOK1, HOXC11, HOXC13, HOXD12, HS3ST2, HTR1A, HVCN1, IFNGR1, IFT57, IGF1, IL10, IL12RB2, IL21R, IL27RA, INA, IRF8, ITPKB, ITSN2, JAK1, JPT1, KCNF1, KCNJ3, KCNK13, KIF3B, KITLG, KLRB1, KMT2C, KRT2, KRT73, KRTAP4-2, KRTAP4-5, KRTAP7-1, LAT, LCA5, LETMD1, LFNG, LILRA2, LILRB4, LMBRD1, LNPEP, LOC728743, LPAR5, LRAT, LRFN5, LRRC28, LRRC56, LRRIQ1, LRRTM2, LVRN, LYSMD2, MAL, MAP2K4, MAP3K1, MAP3K13, MAP4K4, MAP6, MAPKAPK5, MCM3, MCM5, MDC1, ME1, MED26, MEF2D, MIA, MIPOL1, MKX, MN1, MORN4, MPEG1, MPV17L, MRPS27, MSANTD4, MSGN1, MSH3, MTERF4, MTHFD1, MTHFD2, MTSS1, MYCL, MYH4, MYL4, MYO3A, MYO5C, NANOS3, NASP, NAT1, NCAM2, NCKAP1, NCOA3, NEFL, NEK11, NFKBIE, NFKBIZ, NIN, NIP7, NKX2-2, NKX2-6, NKX3-2, NLGN1, NOLC1, NPY5R, NR3C1, NRCAM, NREP, NRM, NRN1L, OAS1, OLAH, ONECUT2, OR13C8, OR2G6, OR2L8, OR51B5, OR51M1, OR52B2, OR56A4, OR5K1, OR5M9, OR6K3, OR6Y1, ORAI1, ORAI2, OSBPL10, OSBPL6, OSBPL8, OTOP2, PALM2AKAP2, PARD3B, PAX7, PCDH11X, PCDH17, PCDH7, PCLO, PDCL3, PDGFC, PEA15, PEAK1, PGGT1B, PHACTR3, PHLPP2, PHTF2, PHYH, PI15, PI4K2B, PICALM, PIGC, PIM3, PLA2G10, PLA2G4A, PLA2G7, PLA2R1, PLAAT5, PLEKHF2, PLGLB2, PLIN3, PLPPR4, PLSCR5, PMP22, POC1B, POLE2, POLM, POLRMT, PPBP, PPFIA2, PPM1H, PPM1J, PPP1R1A, PPP6R1, PPTC7, PRC1, PRDM14, PRH1, PRKAB1, PRMT1, PRPF31, PRSS35, PSD2, PSMC3IP, PTH2, PTH2R, PTPN6, PTPRM, PUM2, PVR, PYGB, QRFPR, QRSL1, R3HDM2, RAB11FIP5, RAB30, RABL2A, RAET1G, RAG1, RALYL, RAN, RAPGEF4, RASD1, RASSF3, RBBP4, RBM18, RBM47, RBMS3, RC3H1, RDH14, RFC1, RFC2, RFX4, RGS13, RGS6, RHEB, RHOQ, RIPPLY2, RND3, RO60, ROBO1, ROBO2, RPAP2, RPL23A, RPL26L1, RPLP2, RPS13, RPTN, RRAS2, RSPO2, RUBCN, RXFP1, S1PR2, SALL1, SAR1A, SATB2, SCAMP2, SCAND1, SCGB3A2, SCN3A, SCN3B, SCRN2, SDCBP2, SF3A2, SGO1, SHTN1, SIGIRR, SIM2, SIPA1L2, SIRPG, SIX2, SKI, SLC12A6, SLC15A4, SLC16A7, SLC17A1, SLC18A1, SLC1A2, SLC32A1, SLC35E1, SLC38A1, SLC41A2, SLC4A4, SLC5A7, SLC60A1, SLC6A16, SLC6A2, SLC7A10, SLCO1B3, SLCO3A1, SMARCA2, SMPD4, SNX13, SOX21, SP5, SPAM1, SPATS2L, SPEF2, SPINK9, SSH2, SSTR1, ST3GAL2, ST6GAL1, STC2, STEAP2, STIM2, STRBP, STRN3, STS, STX19, STX7, SURF4, SUSD6, SV2A, SVEP1, SYK, SYNM, SYT10, TAC1, TACO1, TAL2, TAS2R16, TAS2R38, TAS2R9, TBC1D7, TBL1XR1, TDO2, TENM4, TEX264, TFDP3, TGFBR2, TICAM2, TIFA, TIGIT, TIMD4, TLX3, TM4SF4, TMC7, TMCO5A, TMED7-TICAM2, TMEM129, TMEM131L, TMEM132E, TMEM154, TMEM196, TMEM212, TMEM38B, TMEM71, TMPRSS2, TMTC2, TMX4, TNFAIP8, TNFRSF10A, TNFRSF13C, TNFRSF1B, TNFRSF8, TNP1, TOM1L2, TPD52, TPI1, TRAF5, TRPC6, TSHB, TSHZ3, TSPAN19, TSPAN33, TSPAN5, TSPAN8, TTPAL, TTR, TUBA4B, TYMS, TYRP1, UBE2G1, UBE2N, UBE2S, UBE2Z, UBXN2B, UCHL5, UGCG, ULBP1, ULK4, UNCX, USP12, UTRN, UTS2B, UXS1, VAMP3, VAV3, VCAM1, VPS33A, VSIG10, VSX1, VTCN1, VWA8, VWC2, VXN, WDR72, WDTC1, WFDC6, WIPF2, WNT5A, XCR1, XRCC5, XRRA1, YBX1, YPEL5, ZBTB2, ZBTB6, ZC3H7A, ZDBF2, ZFAND3, ZFP30, ZFP69B, ZIC2, ZNF106, ZNF214, ZNF285, ZNF32, ZNF334, ZNF33B, ZNF354C, ZNF429, ZNF446, ZNF500, ZNF518A, ZNF532, ZNF560, ZNF608, ZNF622, ZNF627, ZNF639, ZNF701, ZNF774, ZNF799, ZNF804B, ZNF845, ZNF853, ZNF860, ZNF880, ZNHIT3, ZNRF2, ZP4, ZRANB1, ZSCAN10, ZSCAN21, ZSCAN5A
